Paper: PMC12396377 (part 2 of 4)
Source: Rummagene, which extracts columns of genes from supplementary tables. Genes are given as human symbols even where the study used another organism, and not in the table's order.

Column: jcb_202307079_tables1.xlsx-v_WTControl_vs_ATG7KOControl-Geneid
Genes (2011): AARS1 ABCA1 ABCA4 ABCA5 ABCC2 ABCG2 ABHD13 ABHD14B ABHD8 ABLIM2 ABR ACADS ACADSB ACD ACE2 ACOT11 ACSF2 ACSL5 ACTA2 ACTBL2 ACTG2 ACTL8 ADA ADAMTS1 ADAMTS4 ADAMTS5 ADAP1 ADARB1 ADCY10 ADGRA2 ADGRE1 ADGRG1 ADGRG6 ADGRL1 ADGRL2 ADIRF ADORA1 AFAP1 AFG1L AFP AGFG1 AGO3 AGPAT3 AGPAT4 AGPAT5 AGR2 AGTPBP1 AHRR AIF1L AIG1 AKAP6 AKR1B1 AKR1B10 AKR1C1 AKR1C2 AKR1C3 AKT1 ALCAM ALDH16A1 ALDH1A2 ALDH1L2 ALDH2 ALDH3B1 ALDOA ALDOC ALG1 ALPK3 ALPP AMDHD2 AMHR2 AMIGO2 AMOTL2 AMPD3 AMY1A AMY2B ANGPTL2 ANGPTL4 ANK2 ANKH ANKRD1 ANKRD13B ANKRD27 ANKRD33B ANKRD37 ANKS3 ANO2 ANTKMT ANTXR1 ANXA10 ANXA9 AOC2 AOC3 AOX1 AP1G1 AP1S3 AP3B2 AP3S1 AP4B1 APLF APOD APOL1 APOLD1 APP ARB2A AREG AREL1 ARFGAP3 ARFGEF3 ARFRP1 ARHGAP17 ARHGAP18 ARHGAP21 ARHGAP28 ARHGAP4 ARHGDIB ARHGEF28 ARHGEF35 ARID3A ARL3 ARL5A ARL6IP1 ARMC9 ARPC1B ARRB2 ARRDC4 ASAP2 ASF1B ASIC1 ASL ASPHD1 ASRGL1 ASS1 ATF4 ATG7 ATOH8 ATP13A3 ATP1B1 ATP2A3 ATP5PO ATP6V0A4 ATP6V0D1 ATP8B2 ATXN1L ATXN2L AVPR2 AXIN1 AXIN2 AZI2 B3GNT3 B4GALT6 B9D1 BAAT BACH2 BAMBI BARX1 BATF3 BCAM BCAR1 BCHE BCKDK BCL2 BCL2L1 BCL6 BCL7C BCLAF3 BCO2 BDKRB1 BDKRB2 BDNF BEND6 BFAR BHLHE40 BICC1 BICDL1 BID BIRC3 BIRC7 BLVRB BMF BMP2 BMP4 BMPR1B BNC2 BOLA2 BOLA2B BPHL BRCC3 BRD7 BRWD1 BTBD2 BTBD6 BTBD9 BTG1 BTG3 BTN3A2 BTN3A3 C10orf62 C10orf67 C10orf90 C11orf42 C11orf71 C12orf57 C15orf61 C16orf86 C17orf58 C1QL1 C1QTNF1 C1QTNF3 C1QTNF6 C1QTNF8 C1RL C1S C1orf21 C1orf53 C21orf58 C21orf91 C2CD2 C2CD4A C2orf78 C3 C4A C4B C5AR1 C5orf46 C6orf62 C8orf74 CA7 CA9 CACHD1 CACNA1D CACNA1G CACNB3 CADM4 CALHM4 CALHM5 CAMK2D CAMKK1 CAMSAP3 CANT1 CAPN15 CAPRIN2 CAPSL CARD10 CARD14 CASP9 CASS4 CASTOR2 CAT CATSPER1 CATSPERE CAV2 CAVIN2 CBFA2T3 CBR3 CBR4 CBS CCDC126 CCDC68 CCDC71L CCDC88B CCDC91 CCDC92 CCL26 CCL5 CCM2 CCN1 CCN2 CCNA1 CCNF CCNJL CCNP CCP110 CCR1 CCR6 CCT8 CD177 CD180 CD24 CD274 CD33 CD68 CD99 CDC25B CDC42BPG CDC42EP2 CDC42EP3 CDCP2 CDH1 CDH10 CDH12 CDH2 CDH24 CDH26 CDIN1 CDK10 CDK18 CDK5RAP3 CDKN1A CDKN2A CDKN2B CDNF CDR2 CDYL2 CEBPA CEBPB CELSR2 CEMIP CEMIP2 CEMP1 CENPT CEP126 CEP170 CEP192 CEP20 CERS1 CES1 CES2 CFAP119 CFAP20 CFAP298 CFAP410 CFAP45 CFAP61 CFAP69 CFAP70 CFDP1 CFH CGA CHAF1B CHD9 CHIC2 CHLSN CHMP1A CHRD CHRNA4 CHRNA7 CHRNA9 CHRND CHRNG CHST4 CHSY1 CHTF18 CIAO2B CIAO3 CIAPIN1 CITED1 CITED4 CLCN4 CLCN7 CLDN1 CLDN7 CLEC16A CLEC18B CLHC1 CLIC2 CLIP4 CLMB CLMN CLN3 CLNS1A CMTM4 CNN3 CNOT1 CNPY4 CNRIP1 CNTNAP4 COA6 COG4 COG7 COG8 COL16A1 COL1A1 COL24A1 COL27A1 COL4A1 COL4A2 COL4A3 COL4A4 COL4A6 COL5A1 COL5A3 COL6A1 COL8A1 COMT COQ7 COQ8A COQ9 CORIN CORO1A CORO2A CORO7 COTL1 COX6B2 COXFA4L2 CPEB1 CPEB4 CPNE2 CPPED1 CPZ CRACDL CRAMP1 CRB1 CREB3L4 CREB5 CREBZF CREG1 CRIM1 CRIPT CRISPLD2 CRLF1 CRTC3 CRYAB CRYBG2 CSAG1 CSAG3 CSDC2 CSF1R CSNK1D CSPG5 CSPP1 CSRNP1 CSRP1 CSTB CSTF3 CT83 CTF1 CTNNB1 CTRL CTSK CUX1 CXCL11 CXCL16 CXCL8 CYB5D1 CYBA CYBRD1 CYP11A1 CYP26B1 CYP27A1 CYP2B6 CYP2C18 CYP2S1 CYP4F11 CYSRT1 CYTH1 CZIB DAAM1 DAB2 DAPK2 DCAKD DCBLD2 DCPH1 DCTN5 DCTPP1 DDAH1 DDIT3 DDIT4 DDO DDX19A DDX19B DDX21 DEXI DFFA DGAT2 DHODH DHRS1 DHRS11 DHRS2 DHRS3 DHRS4L2 DHTKD1 DHX38 DIAPH3 DIP2A DIPK1A DIPK1B DIRAS1 DLG2 DLL3 DLX3 DLX4 DMAC1 DMBT1 DMD DMRTA1 DNAAF3 DNAAF9 DNAH17 DNAJA2 DNAJA3 DNMT3B DOCK6 DOCK8 DOK4 DONSON DOP1B DPH5 DPY19L2 DRAM1 DRC4 DTX2 DUOX1 DUS2 DUSP1 DUSP10 DUSP23 DUSP4 DUSP6 DUSP8 DYNC1LI2 DYNC2H1 DYNC2LI1 DYRK2 DYRK4 E2F4 E4F1 EARS2 EBF1 EBI3 ECHDC3 ECM2 EDC4 EDIL3 EDNRB EEA1 EEF1AKMT3 EEF2K EEF2KMT EEIG2 EFEMP1 EFHD2 EFNA2 EFNA5 EGFLAM EGLN1 EGR1 EHBP1L1 EHF EIF3C EIF3CL ELF3 ELFN2 ELOB ELOVL3 ELOVL6 ELP2 EMC8 EMG1 EML5 EMP2 ENDOD1 ENKD1 ENO3 ENOPH1 ENPEP ENPP2 ENTPD2 EPAS1 EPB41L3 EPB41L4A EPB41L5 EPGN EPHA3 EPS8 ERGIC1 ERMAP ERRFI1 ESPN ESRP2 ETFB ETS1 ETS2 ETV4 ETV5 EVA1B EXOC3 EXOSC6 EXOSC7 F3 F8A2 FA2H FAAH2 FAAP24 FADS1 FADS2 FAM110A FAM111A FAM124A FAM131C FAM133A FAM13A FAM167A FAM167B FAM171A2 FAM177A1 FAM178B FAM194C FAM20A FAM216A FAM222B FAM234A FAM25A FAM25G FAM50B FAM78A FAM78B FAP FAXC FBLIM1 FBLN2 FBLN5 FBP1 FBXL16 FBXL17 FBXL19 FBXL5 FBXL6 FBXO16 FBXO2 FBXO31 FBXO4 FBXO44 FCHO1 FCMR FDXR FGA FGD1 FGF12 FGF13 FGF2 FGF7 FGFBP1 FGFR2 FGFRL1 FGG FGGY FGL1 FHDC1 FHL2 FHOD1 FIBCD1 FIBIN FKBP14 FKBP5 FLACC1 FLT4 FLYWCH1 FLYWCH2 FMNL3 FNDC7 FOSL2 FOXC2 FOXN1 FOXRED1 FRMD3 FRMD4B FRMD6 FRMPD4 FRY FST FSTL3 FUCA1 FYN FZD1 FZD10 FZD4 GAA GAB1 GAB2 GABARAPL1 GABPA GABPB1 GABRA3 GAGE12J GAGE2A GALNT2 GAREM2 GARRE1 GART GAS7 GATD3 GCNT2 GCSH GDA GDE1 GDF15 GDPD3 GDPD5 GEMIN5 GET1 GFER GFM1 GGA2 GGACT GGT1 GHDC GINS2 GINS3 GIPC3 GJB3 GJB5 GJC2 GJD3 GK GKN1 GLB1L2 GLCE GLG1 GLI2 GLI3 GLIPR1 GLRX GLRX5 GLYR1 GMFB GNAO1 GNAQ GNAT2 GNB5 GNG11 GNG13 GNG4 GNPDA1 GNPTG GOLGA4 GOT2 GPC5 GPCPD1 GPM6B GPR137 GPR146 GPR161 GPR37 GPR39 GPR50 GPR83 GPRC5A GPRC5B GPT2 GRIK2 GRIN3A GRIP2 GRK5 GSDMC GSE1 GSN GSPT1 GSTM1 GSTM2 GSTM3 GSTM4 GSTT2 GSTZ1 GTF2H2C GTF2H3 GTF3C1 GTPBP4 GXYLT1 H1-0 H1-2 H2AC18 H2AC19 H2AC4 H2AC6 H2AJ HAGHL HAS2 HBP1 HCFC1R1 HCN2 HDAC5 HDC HDHD5 HEG1 HEMK2 HERC5 HERPUD1 HES1 HES7 HEY1 HFE HHAT HIGD2A HIRIP3 HK1 HKDC1 HLA-DMB HLA-E HLCS HMCN1 HMGB2 HMGN1 HMOX1 HMOX2 HNRNPF HNRNPLL HOXA13 HOXA5 HOXB13 HOXC13 HOXC4 HOXD10 HOXD11 HOXD4 HPD HPDL HR HRK HSBP1 HSD17B6 HSD17B8 HSDL1 HSP90AA1 HSPA12A HSPA12B HSPA13 HSPA1A HSPA1B HSPA2 HSPA8 HSPG2 HTRA1 HTRA3 HYPK ICE1 ICOSLG ID1 ID2 IDH2 IDH3B IER3 IER3IP1 IFFO2 IFI44 IFIT1 IFIT2 IFIT3 IFNAR1 IFNAR2 IFNGR1 IFNGR2 IFT140 IFT38 IGFBP3 IGFBP7 IGSF1 IGSF10 IGSF8 IGSF9 IGSF9B IL10RB IL15 IL17RE IL18 IL18R1 IL1B IL22RA1 IL27RA IL2RG IL33R IL6 IL7R IMP4 INHBA INHBB INHBE INO80E INPP1 INSIG1 INSIG2 INSL4 INTS11 IQGAP3 IRAK2 IRF2BP1 IRF2BP2 IRF2BPL IRGQ IRS1 IRX3 IRX5 ISG15 ISLR IST1 ITFG1 ITGA2 ITGA3 ITGA7 ITGB4 ITGB5 ITGB8 ITM2A ITM2C ITPK1 ITPRIPL2 ITSN1 JAG1 JAG2 JAKMIP3 JMJD1C JPH2 JRK JUN JUNB JUP KARS1 KAT8 KATNAL1 KATNB1 KATNIP KAZALD1 KBTBD6 KCNJ12 KCNJ2 KCNK3 KCNN3 KCNN4 KCTD1 KCTD12 KCTD5 KDELR3 KIAA0040 KIAA0319 KIAA0825 KIF13A KIF20B KIF22 KIFAP3 KLF17 KLF5 KLF6 KLHDC4 KLHL29 KLHL31 KLHL36 KLHL38 KLHL4 KLRC3 KMT2C KNOP1 KRCC1 KREMEN2 KRT14 KRT17 KRT34 KRT7 KRT80 KRTAP5-1 L3MBTL3 LACTB LAMA1 LAMA3 LAMA4 LAMB2 LAMB3 LARP6 LEPR LFNG LGALS9B LHFPL6 LHX1 LHX6 LIAS LIF LIFR LIMS2 LIN28B LINGO2 LIPH LITAF LLGL1 LMCD1 LMO4 LMTK1 LOC102723996 LOC102724023 LOC102724159 LOC102724197 LOC102724428 LOC102724560 LOC102724594 LOC728743 LONP2 LONRF2 LOX LPL LRG1 LRIG1 LRIT3 LRP10 LRP11 LRP3 LRRC26 LRRC7 LRRC8C LRRN2 LSS LTBP1 LTBP2 LTN1 LUC7L LUM LXN LYPD5 LZTS3 MAD2L2 MAFB MAFF MAGEA1 MAGEA11 MAGEA9 MAGEB17 MAGEB2 MAGED1 MAGI3 MAML3 MAN1A1 MANF MAP2K5 MAP3K10 MAP3K13 MAP3K15 MAP3K6 MAP3K7CL MAP7D2 MAPK12 MAPK3 MAPRE3 MARCKS MARCO MASP2 MAST4 MAZ MBOAT1 MBP MBTPS1 MCF2 MCM3AP MCRIP2 MCTP1 MDFI MDN1 MECOM MED10 MED12 MEGF6 MEIS3 MEOX1 MESP1 MEST METRN METTL1 METTL26 METTL8 METTL9 MEX3B MFAP3L MFAP5 MFF MFGE8 MFSD1 MGLL MGST1 MID2 MILR1 MIS18A MISP MLKL MLLT11 MLLT6 MLST8 MMD MME MMRN2 MOB3B MOB4 MOCOS MORC3 MPG MPP1 MPP4 MPZL2 MR1 MRC2 MRM1 MRPL28 MRPL34 MRPL39 MRPL54 MRPS24 MRPS34 MRPS6 MRTFB MSH2 MSLN MSRB1 MST1R MSX1 MT1F MT1X MT2A MTHFD2 MTSS2 MUC1 MUC12 MUC13 MUC16 MUC3A MUC5AC MUC5B MVD MXRA8 MYADM MYC MYCL MYEOV MYH10 MYH16 MYH8 MYL9 MYLK MYLK3 MYO18A MYO1G MYO5B MYO5C MYOCD MYOM3 MYPN MYT1L NAA60 NAAA NABP1 NAE1 NAGPA NALCN NAMPT NAPRT NAV3 NBR1 NCAM2 NCF2 NDC1 NDE1 NDFIP2 NDRG1 NDRG2 NDRG3 NDUFB10 NDUFV3 NEBL NEDD1 NEDD9 NEGR1 NEIL3 NEK6 NEK7 NEO1 NETO2 NFATC2 NFATC2IP NFATC3 NFATC4 NFIL3 NFKBIZ NHERF1 NHERF2 NICN1 NIP7 NIPAL3 NKD2 NKPD1 NKX2-5 NKX2-8 NLE1 NLRC5 NLRP1 NME3 NME4 NMRAL1 NMT2 NOB1 NOG NOL3 NOLC1 NOMO1 NOMO2 NOMO3 NOP58 NOTCH1 NOXO1 NPAS2 NPFFR2 NPIPB11 NPIPB3 NPIPB4 NPIPB5 NPIPB6 NPM3 NPRL3 NPTX1 NPTXR NPY4R NRIP1 NSMCE1 NSMF NT5E NTHL1 NTN4 NUAK1 NUAK2 NUBP1 NUBP2 NUDT21 NUP93 NUPR1 NUTF2 NUTM2D NXN NXPE3 NYAP2 OAF OAS2 OASL OAZ2 OBSCN OBSL1 OGFOD1 OGFRL1 OLFML2A OLFML2B OLR1 ONECUT2 OOEP OPN3 OPTC OPTN OR2S2 OR51B5 ORAI3 ORC6 OSBP2 OSBPL3 OSBPL5 OSBPL7 OSGIN1 OSGIN2 OSMR OTUD1 OTUD7A OTULINL OVCA2 P4HA2 P4HA3 PABPN1L PAGE1 PAGR1 PAIP1 PALB2 PANX1 PAPPA PAPSS2 PAQR4 PAQR8 PARD3 PARD3B PARN PARP10 PATZ1 PAXBP1 PCDH1 PCDH10 PCDH17 PCDH9 PCDHB2 PCDHGB7 PCGF5 PCK2 PCNT PDCD1LG2 PDE10A PDE4A PDE4B PDGFRL PDK3 PDLIM1 PDP1 PDPR PDXDC1 PDXK PDZD2 PDZK1 PEDS1 PEG10 PERM1 PEX11A PEX3 PFKL PGAP6 PGM2L1 PGRMC2 PHAF1 PHC2 PHF1 PHF3 PHKB PHKG2 PHLDA1 PHLDB2 PHLPP2 PHYHIP PI3 PICALM PID1 PIEZO1 PIGP PIGQ PIK3CD PIK3R3 PINK1 PIP5K1B PITPNC1 PKD1 PKNOX1 PKP2 PLA2G15 PLAAT4 PLAC8 PLAG1 PLAU PLCB3 PLCB4 PLCXD1 PLEKHA5 PLEKHA6 PLEKHF1 PLEKHG1 PLEKHG2 PLEKHG5 PLEKHO2 PLIN4 PLK1 PLK2 PLPP3 PLPP5 PLPP6 PLPPR2 PLSCR3 PLXNA2 PLXNA3 PLXNB3 PMAIP1 PMEPA1 PMM2 PNKD PNP PNPLA8 PNRC1 PODXL2 POLE4 POLN POLR2C POLR2J3 POLR3E POLR3K POLRMT POMP POU5F1 POU5F1B PPFIBP1 PPFIBP2 PPIF PPM1F PPM1K PPP1R11 PPP1R12A PPP1R2B PPP1R36 PPP1R3F PPP2R5B PRAG1 PRAME PRDM1 PRDM15 PRG4 PRICKLE2 PRKAR1B PRKX PRMT1 PRMT2 PRMT3 PROCR PROSER2 PRR13 PRRG4 PRRX2 PRSS21 PRXL2A PSAT1 PSG4 PSG9 PSKH1 PSMB10 PSMD7 PSME3IP1 PSMG1 PSPH PTGR1 PTGS1 PTGS2 PTPRG PTPRQ PTPRR PTPRS PTPRU PTTG1IP PWP2 PXDN PXN PYCR1 PYCR3 PYGM QPCTL QPRT RAB11B RAB11FIP3 RAB11FIP4 RAB30 RAB32 RAB3IL1 RAB40C RAB5B RABEP2 RABL2A RABL2B RAC2 RANBP10 RAPGEF3 RARRES2 RASA4 RASL10B RASSF5 RASSF6 RASSF8 RBBP6 RBKS RBL2 RBM45 RBM48 RBMS2 RBMS3 RBPMS RBPMS2 RCAN1 RCC1 RCL1 RCN3 RCOR2 RDH10 REEP1 REPS2 RETREG1 RFK RFWD3 RGS16 RHBDF2 RHBDL2 RHOBTB3 RHOQ RHOT2 RHOU RHOV RIGI RIMKLB RIMS1 RIMS4 RIN1 RIPK4 RIPOR1 RND3 RNF150 RNF166 RNF182 RNF19A RNF212 RNF24 RNF40 RNF43 RNPS1 ROGDI ROR1 RP1L1 RP2 RPGRIP1L RPH3AL RPL13 RPL22L1 RPL3 RPRD1A RPS15A RPS2 RPUSD1 RPUSD4 RRN3 RRP1 RRP1B RRP9 RSKR RSL1D1 RSPH4A RSPH6A RSPO3 RSPRY1 RTKN2 RTL8B RTN1 RUNX3 RUSC2 RUSF1 RWDD4 RYR2 S100A14 S100A4 S100A5 S100P S1PR5 SAA1 SACK1A SAMD11 SAMD12 SAMD4A SAP30 SAP30L SAPCD2 SARM1 SASH1 SAT1 SAV1 SAYSD1 SBSPON SC5D SCAF4 SCARA3 SCCPDH SCG2 SCNN1D SCRN1 SDC2 SDC3 SDF2L1 SDR16C5 SDSL SECTM1 SELENOO SEMA4C SEMA5A SEMA6D SENP2 SEPHS2 SEPTIN10 SEPTIN11 SERPINE1 SERPINE2 SERTAD2 SERTAD4 SETD1A SETD4 SETD6 SETMAR SF3B3 SFN SFT2D3 SGF29 SGSM1 SH2B1 SH2D1B SH2D5 SH3BGRL SH3BP4 SH3BP5 SH3GL2 SH3RF3 SH3TC2 SHB SHCBP1 SHMT2 SHROOM3 SIDT2 SIGIRR SIK1 SIRAL2 SKA2 SKIL SLC12A7 SLC12A8 SLC15A3 SLC16A2 SLC19A1 SLC1A1 SLC22A15 SLC22A23 SLC22A3 SLC22A4 SLC22A5 SLC25A1 SLC25A35 SLC25A45 SLC26A9 SLC29A1 SLC2A1 SLC2A12 SLC35C1 SLC35F3 SLC37A1 SLC37A3 SLC37A4 SLC38A5 SLC38A7 SLC39A3 SLC39A6 SLC39A8 SLC46A1 SLC47A1 SLC48A1 SLC49A3 SLC4A8 SLC5A3 SLC5A5 SLC66A3 SLC68A1 SLC6A12 SLC6A3 SLC7A11 SLC7A8 SLC9A3 SLFN12 SLIT1 SLPI SLX1B SLX9 SMAD3 SMAD6 SMAD9 SMAGP SMCO4 SMG1 SMIM11 SMN1 SMPD1 SMPDL3A SMPDL3B SNAI2 SNAPC5 SNCA SNCG SNF8 SNPH SNRK SNRNP25 SNTB1 SNTB2 SNX10 SNX18 SNX30 SOCS3 SOD1 SOHLH2 SON SORBS2 SP2 SPAG1 SPAG16 SPANXB1 SPARC SPATA12 SPATA13 SPATA17 SPATA31F1 SPIN4 SPINK1 SPINK13 SPINK4 SPINK5 SPINK6 SPNS1 SPOCK1 SPRED2 SPRY2 SPRY4 SPSB3 SPTBN5 SQOR SQSTM1 SRGAP2C SRGAP3 SRRM2 SRSF11 SSC5D SSTR5 SSX1 ST14 ST3GAL2 ST3GAL3 ST6GALNAC4 ST7L ST8SIA5 STARD4 STARD5 STAT6 STEAP3 STK17A STK32C STRA6 STRIP1 STS STUB1 STX11 STX1B STX4 STX8 STXBP5L STYXL1 SULF1 SULT1A1 SUMO3 SYNE2 SYNE3 SYNJ1 SYT16 SYT17 SYT4 SYT7 SYTL4 TAC3 TAF1 TAF1C TAFA2 TAGLN2 TARP TASOR2 TBC1D1 TBC1D17 TBC1D19 TBC1D2 TBC1D24 TBC1D25 TBCEL TBL3 TBX19 TBX20 TCEAL8 TCEANC TCF7L1 TCIM TCIRG1 TCP11L2 TCTN1 TDO2 TDP1 TDP2 TDRD1 TDRD7 TEAD1 TECTA TEK TELO2 TENT4B TENT5A TESC TFAP2C TFAP4 TFRC TGFA TGFB1 TGFB2 TGFB3 TGFBI TGIF1 TGM2 THAP2 THBD THBS1 THOC6 THSD4 THUMPD1 TIMP2 TIMP3 TINAGL1 TINCR TJP3 TLCD3A TLR3 TLR4 TMC5 TMC6 TMCC2 TMED4 TMEM107 TMEM117 TMEM121 TMEM127 TMEM141 TMEM160 TMEM170A TMEM178B TMEM186 TMEM208 TMEM231 TMEM236 TMEM260 TMEM37 TMEM45A TMEM50B TMEM52 TMEM52B TMEM54 TMEM63A TMEM74 TMEM9B TMOD2 TMPRSS5 TNC TNF TNFAIP1 TNFAIP3 TNFRSF12A TNFRSF21 TNFRSF8 TNFSF15 TNFSF4 TNIP3 TNNI3 TNRC6A TNS1 TNS2 TNS4 TNXB TOM1L2 TOX2 TP53INP2 TPD52L1 TPPP TPRKB TRABD2B TRAF3IP2 TRAF7 TRAFD1 TRAP1 TRAPPC10 TRAPPC6A TRIM16 TRIM25 TRIM29 TRIM59 TRIM6 TRIM66 TRIM74 TRIQK TRMT11 TRMT61A TRNP1 TRPM2 TRPM4 TSC2 TSC22D3 TSHZ2 TSKU TSPAN2 TSPAN9 TSR2 TSR3 TSSK6 TTC19 TTC3 TTC7B TTC9 TTF2 TTLL7 TTYH3 TUBB3 TUBGCP5 TUFM TUFT1 TUSC3 TXNDC11 TXNIP TXNRD1 TXNRD2 TYW2 U2AF1 UAP1L1 UBALD1 UBALD2 UBASH3B UBE2E3 UBE2F UBE2G2 UBE2H UBE2I UBFD1 UBN1 UCN UGCG UGT1A7 UHRF2 UNC13A UNC5A UNC5B UNC93B1 UPF2 UQCC4 UQCRC2 URB1 UROD USB1 USP10 USP12 USP16 USP18 USP2 USP25 USP44 USP7 UTP14A UTP4 VAC14 VAT1L VAV3 VDR VKORC1 VPS26C VPS35 VPS4A VSIG10 VSIR VTN VWA5A VWCE WBP1 WDFY1 WDR24 WDR4 WDR55 WDR59 WDR74 WDR90 WFDC1 WIPF1 WNT10B WNT16 WNT5A WNT6 WWC3 WWOX XAGE2 XDH YBEY YIF1B YIPF1 YPEL2 YPEL3 YPEL5 ZBED8 ZBTB4 ZBTB46 ZBTB7C ZC3H10 ZC3H12C ZC3H7A ZCCHC14 ZCCHC8 ZDHHC11B ZDHHC2 ZDHHC4 ZDHHC7 ZFAND3 ZFHX4 ZFP1 ZFP90 ZFYVE1 ZNF10 ZNF174 ZNF185 ZNF200 ZNF205 ZNF222 ZNF23 ZNF263 ZNF284 ZNF354A ZNF467 ZNF530 ZNF598 ZNF618 ZNF626 ZNF629 ZNF676 ZNF684 ZNF703 ZNF704 ZNF768 ZNF771 ZNF780B ZNF831 ZNF860 ZNF862 ZNHIT1 ZP3 ZSWIM4 ZXDB ZYX

Column: jcb_202307079_tables1.xlsx-Fig_1C_i_-_iii_left-x_TFEB_KO_con_VS_WT_con_DOWN
Genes (714): AAK1 ABCA3 ABHD17A ABHD2 ACBD7 ACSL1 ACTB ACTG1 ACTN1 ACTN4 ADARB1 ADARB2 ADCY9 ADGRA2 ADGRG6 AGPAT3 AHRR AJUBA AK4 AKAP6 AKT1S1 ALCAM ALDH1A3 ALDH5A1 AMIGO2 AMOTL2 AMPD2 ANKH ANKRD33B ANKRD52 ANO2 ANTXR1 ANXA11 AOC2 AOX1 AP2A1 ARAP1 ARB2A ARHGAP1 ARHGAP17 ARHGAP23 ARHGAP29 ARHGDIB ARHGEF11 ARHGEF18 ARHGEF2 ARHGEF28 ARHGEF6 ARMC5 ARSJ ASAP2 ASPG ASPRV1 ATN1 ATP13A3 ATP1B1 ATP6V0A4 ATP6V0C ATXN2L AUTS2 AXL B3GNT2 B4GALT4 BACE2 BAD BAG6 BAIAP2 BCAM BCKDK BCL2L1 BCL7A BCL9L BCO2 BEGAIN BHLHE41 BICC1 BIRC3 BNC2 BORCS8-MEF2B BTG1 C1QL1 C1QL4 CAMK2D CAPN12 CAPN15 CAPN2 CAPRIN2 CAPSL CARD10 CARM1 CASP1 CASP2 CASS4 CASZ1 CAV1 CAV2 CAVIN1 CBFA2T3 CCDC92 CCDC9B CCN1 CCNK CD177 CD180 CD1D CD24 CD37 CDC42EP3 CDK6 CEP126 CEP170B CES1 CFAP126 CFH CHPF2 CHRM3 CHST3 CILP2 CITED1 CITED2 CITED4 CLCN4 CLEC18B CLIC4 CLMN CMIP CNN2 CNN3 CNOT12 CNOT4 CNRIP1 CNTNAP4 CNTROB COL17A1 COL27A1 COL4A4 COL4A6 COL6A1 COL8A1 COTL1 COX7A1 CPA5 CPEB1 CPEB2 CPEB4 CREBBP CRIM1 CRISPLD2 CRYBB2 CRYBG2 CSGALNACT1 CSPG4 CTTNBP2NL CUX1 CYBRD1 CYP11A1 CYP26B1 CYP2S1 DAB2 DAGLA DCBLD2 DDAH1 DENND2D DGCR6L DIRAS1 DKK1 DLL3 DMTN DMWD DNAJB4 DOCK10 DOCK5 DOCK8 DOCK9 DOP1B DPP9 DTX2 DUSP1 DUSP5 DYRK2 DYRK3 DYRK4 DYSF EDIL3 EEIG1 EGFR EGLN1 EHBP1L1 EHD2 ELFN2 EMP1 ENGASE EPAS1 EPB41L1 EPHA2 EPHA5 EPM2AIP1 EPS15L1 EPS8L1 ERGIC1 ERRFI1 ESR2 ETV4 EVA1A EVC EVPL EZR F3 FAAP100 FAM167A FAM180A FAM20C FAM222A FAM222B FBXL17 FBXO32 FEM1A FGF2 FLNA FLNB FMNL1 FMNL3 FNBP1 FNDC3B FOSL2 FOXC1 FOXC2 FOXO1 FOXP4 FSCN1 FUBP1 FURIN FYCO1 GAB2 GALM GALNT10 GARRE1 GAS6 GATA6 GBP3 GDPD5 GGN GHDC GIPC3 GJB3 GK3 GLCE GLI2 GLIS1 GLIS2 GLS GNAT2 GNG12 GPR137 GPRC5A GPRC5B GRAMD1B GREB1L GRIN3A GRK5 GSTM4 GYS1 HAPSTR1 HAS3 HCN2 HDAC9 HERC4 HERC5 HEXIM1 HNRNPU HNRNPUL1 HOMER3 HOOK1 HOXA13 HOXA2 HOXC11 HOXD4 HSD17B14 HSD3B7 HSPA2 HTR1D ICAM4 IDS IGSF9 IGSF9B IL16 IL18R1 IL2RG IL34 IL6ST IL7R INF2 INPP1 INPPL1 INSL4 IQSEC1 IRF2BP1 IRGQ IRS1 IRS2 ITGA3 ITGA6 ITGB2 ITPRIPL2 JAG1 JAG2 JPH2 JUP KATNAL1 KCNC4 KCNE1 KCNJ15 KCNN3 KCP KIAA0040 KIAA0319 KIAA1217 KIAA1549 KIAA1671 KLF4 KLHL13 KLHL31 KLHL35 KLHL36 KLHL38 KLHL42 KPNA7 KRT17 KRT18 KRT7 LACTB LASP1 LASP1NB LDOC1 LETM2 LHFPL6 LIFR LIMA1 LIMS2 LOC102724428 LPL LRFN1 LRIG1 LRRC3 LRRC75A LRRC8B LRRK1 LRRN2 LTBP2 LUM LYPD5 MAGEA1 MAL2 MAML2 MAN1A1 MAOA MAP1S MAP2K3 MAPK8IP3 MARCKS MARK4 MARVELD2 MAST3 MAST4 MBP MCU MEAK7 MED16 MEF2D MEGF6 MEOX1 MEP1B METRN MFAP3L MFAP5 MFHAS1 MFSD12 MGLL MGRN1 MICAL2 MID2 MITF MMP15 MPP7 MRTFA MST1R MTCL2 MTMR12 MYADM MYBL1 MYH9 MYL9 MYLK MYO10 MYO1C MYO1E NAAA NACC1 NALCN NAPRT NBL1 NBR1 NCEH1 NCF2 NCKAP5L NCOR2 NECTIN1 NEGR1 NEK7 NFIC NFIX NFKB2 NGEF NHSL1 NHSL3 NIBAN1 NIPAL2 NKD2 NME7 NMT2 NNT NOG NPL NPR3 NPTXR NR2F2 NRP1 NRXN3 NSMCE3 NTN4 NUAK2 NUDT16 NUMA1 NXPE3 OAS1 OAS3 ODAD2 OLFML2B OLR1 OSBP2 OSBPL3 OSR2 P2RY2 PABPN1L PACS1 PAIP1 PALLD PALM PAPSS1 PAPSS2 PAQR5 PDE2A PDGFB PDLIM1 PDLIM5 PDLIM7 PDPK1 PDXK PDZD8 PDZK1 PELP1 PEX5L PFKFB2 PFN2 PGAP6 PGBD4 PHKA1 PHLDA1 PHLDB1 PID1 PIK3CD PIM1 PIP5K1C PITPNM3 PKMYT1 PKN1 PLAC8 PLCXD1 PLEC PLEKHF1 PLEKHG2 PLEKHO2 PLSCR3 PLSCR4 PLXNA2 POLR2A POLRMT PORCN PPARD PPM1H PPP1R13L PPP1R15B PPP1R18 PPP1R36 PRAME PRELP PRICKLE2 PRKAA1 PRKCA PRKG1 PROSER2 PRR12 PRRC2A PRXL2B PTGES PTPN23 PTPRG PTPRO PXN PYGB RAB27B RALGPS1 RAMP1 RAPGEF3 RAVER1 RBM12B RBMS2 RBMS3 RBPMS2 RELA RELL2 RERG RGP1 RICTOR RIGI RIMOC1 RIMS1 RIPOR1 RNF111 RNF144B RNF43 RNF44 ROR1 RPH3AL RPL36A RPRD2 RRAD RTN4 RTN4RL2 RUNX1 RUSC2 RUSF1 RYR2 S100A14 SACK1H SAMD4B SBK2 SCAF1 SCAMP2 SCNN1A SDCBP SELENON SEMA3C SEMA3F SEMA6B SERINC2 SERINC5 SERPINE1 SERPINE2 SERTAD4 SF3A1 SF3A2 SF3B4 SFPQ SH2D3A SH3BGRL3 SH3KBP1 SH3PXD2B SH3RF2 SH3YL1 SHC1 SHISAL1 SHKBP1 SHROOM3 SIK1 SIM2 SLC12A6 SLC12A7 SLC16A3 SLC16A5 SLC22A3 SLC25A35 SLC35F3 SLC38A2 SLC39A13 SLC49A3 SLC7A1 SLC8A2 SLC9A3 SLCO4A1 SLFN12 SMAD3 SMAD6 SMARCA4 SMG7 SNTB1 SOAT1 SOCS5 SOCS6 SOX13 SPRED2 SPRYD3 SRD5A1 SRGAP1 SRRM1 SSX1 STK10 STUB1 STX11 STXBP5L SYDE1 SYNGR3 SYNPO TARS1 TAS2R31 TBC1D1 TBC1D16 TBC1D17 TBC1D2 TBC1D9B TBXA2R TCF7L1 TES TESMIN TFAP2C TFEB TGFA TGFB1 TGFB2 TGM2 THBS1 THSD4 TICAM1 TIMP2 TIMP3 TINAGL1 TJP1 TJP2 TLE3 TMEM178B TMEM50A TMEM52 TMEM52B TMOD3 TMTC1 TNFAIP2 TNFAIP3 TNFRSF11A TNFRSF12A TNFSF9 TNIP1 TNK2 TNS1 TNS3 TNS4 TNXB TOM1L2 TOR4A TP53I11 TPM1 TRAPPC9 TRIM23 TRIM29 TRIM44 TRIM47 TRIM56 TRIO TSC22D2 TSHZ2 TSKU TSPAN10 TSSK4 TUBGCP4 UBALD1 UBAP2L UBASH3B UBE2F UBE2H UHRF2 UNC13D USB1 UVSSA VARS2 VASN VASP VCL VIM WASF2 WBP2 WDR54 WNK2 WNT7B YLPM1 YOD1 ZBTB32 ZBTB4 ZBTB45 ZBTB7A ZBTB7B ZC3H12C ZC3HAV1L ZCCHC8 ZDHHC1 ZFP36L1 ZFP36L2 ZMIZ2 ZNF213 ZNF319 ZNF462 ZNF703 ZNF883 ZNHIT6 ZSWIM4 ZYX

Column: jcb_202307079_tables1.xlsx-Fig_1C_i_-_iii_left-y_TFEB_KO_LLOMe_VS_WT_LLOMe_DOWN
Genes (736): AAK1 ABCC1 ABCC3 ABHD2 ACSL1 ACTN1 ACTN4 ADAMTS16 ADARB1 ADARB2 ADCY9 ADGRA2 ADGRG6 AFAP1 AFDN AFF1 AGO1 AGPAT3 AHDC1 AHNAK AHNAK2 AJUBA AK4 AKAP13 ALCAM ALDH16A1 ALDH1A3 ALDH5A1 ALS2CL AMIGO2 AMOTL2 AMPD2 ANKRD11 ANKRD17 ANKRD33B ANKRD52 ANO2 ANTXR1 AOC2 AOX1 AP2A1 APBB2 ARHGAP1 ARHGAP17 ARHGAP23 ARHGAP29 ARHGAP32 ARHGAP35 ARHGDIB ARHGEF12 ARHGEF18 ARHGEF2 ARHGEF28 ARHGEF37 ARHGEF40 ARID1A ARK2C ARSA ASH1L ATN1 ATP13A3 ATP2A1 ATP7A ATXN1 ATXN2L AUTS2 AXL B4GALT4 BAAT BACE2 BAD BAMBI BAZ2A BCAM BCL9 BCL9L BCO2 BCOR BEGAIN BICC1 BIRC6 BNC1 BNC2 BRWD1 C1QL1 C1orf116 C1orf21 C20orf204 C21orf140 CA5B CAMSAP3 CAPN15 CAPN9 CAPRIN2 CARD10 CATSPERG CAV1 CAVIN1 CBFA2T3 CBL CBX5 CCDC106 CCND1 CD101 CD177 CD180 CD1D CD24 CD74 CDC42BPB CDH2 CDH3 CDIP1 CDK6 CELSR1 CELSR2 CEP170B CEP250 CES1 CFAP73 CFH CHD3 CHRNB2 CHST3 CIC CIT CLMN CLTCL1 CMIP CMTM4 CNOT12 CNR2 CNRIP1 CNTNAP4 COL16A1 COL27A1 COL4A4 COL4A6 COL6A1 COL8A1 CPEB1 CRACDL CREB3L2 CREBBP CRIM1 CRYBB3 CSPG4 CTSW CUX1 CYBB CYP26B1 CYP2D6 CYP2S1 CYSRT1 DAB2 DCBLD2 DCN DDAH1 DDI2 DENND1A DHRS2 DIAPH3 DIDO1 DIP2B DIRAS1 DISP1 DNAH11 DNAJC13 DNM3 DOCK10 DOCK4 DOCK5 DOCK8 DOCK9 DSP DST DUSP6 DYNC1H1 DYRK2 DYRK4 DYSF EDIL3 EEIG1 EFCAB10 EFR3B EGFR EHBP1L1 EHD1 ELFN1 ELFN2 EMP1 EP300 EP400 EPAS1 EPB41L1 EPHA5 ERBB2 ERC1 ERCC2 ERCC6 ERGIC1 ERVW-1 ETV3 EVPL EXOC3L1 EYA2 F2R FAM167A FAM20C FASN FAT1 FAT4 FBLIM1 FBN1 FBP2 FBXL14 FBXL17 FBXW4 FCGRT FGF2 FHDC1 FHIP1A FLNA FLNB FMNL1 FMNL3 FNBP1 FNDC3B FNIP2 FOS FOXC1 FOXC2 FOXJ2 FOXO1 FRY FSCN1 FUCA1 FURIN FYCO1 GAB2 GAGE12C GALM GALNT10 GAREM1 GAREM2 GARRE1 GATA6 GBF1 GCN1 GHDC GIPC3 GLCE GLI2 GLIS2 GLS GNAZ GNG4 GOLGA3 GOLGA6L10 GOLGA8M GP1BA GPATCH2L GPR161 GPR75 GPRC5A GPRC5B GRAMD1B GREB1L GRK5 GSE1 GSTM4 GTF3C1 GYS1 HAPSTR1 HCFC1 HCN2 HECTD1 HECTD4 HERC1 HERC2 HERC4 HIP1 HIPK1 HIVEP1 HOOK1 HRK HSD3B7 HSPA2 HSPA6 HSPG2 HTT HUWE1 ICAM4 IDS IGF2R IGSF3 IGSF9 IGSF9B IL18R1 IL2RG IL7R INPP5D INPPL1 INSL4 IQCN IQSEC1 IRAK1BP1 IRS2 ITGA2 ITGA2B ITGA3 ITGA6 ITGB5 ITPR1 ITPR2 ITPR3 JADE2 JAG1 JAG2 JAK1 JPH3 JUP KANK1 KATNAL1 KCNC4 KCNJ12 KCNK5 KCNMB3 KCP KIAA0040 KIAA0319 KIAA1217 KIAA1549 KIAA1671 KIFC3 KLHL13 KLHL29 KLHL38 KLHL42 KMT2A KMT2B KMT2C KMT2D KRT17 KRT7 KRT81 LACTB LCOR LDOC1 LHB LHFPL6 LIFR LIMCH1 LMF1 LOC101929805 LOC102723564 LOXL1 LPL LPP LRBA LRIG1 LRP1 LRRC8B LRRK1 LRRN2 LTBP2 LUM MACF1 MAGEA1 MAOA MAP3K1 MAP3K14 MAPK8IP3 MARK4 MARVELD2 MAST3 MAST4 MCIDAS MCM3AP MCTP2 MDC1 MDN1 MEAK7 MED12 MED13 MED13L MED14 MED15 MEGF6 MET MFAP5 MGLL MGRN1 MICAL2 MICAL3 MID2 MIDN MKI67 MMP15 MOB1B MPDZ MPRIP MRTFA MRTFB MST1 MST1R MTCL2 MUC1 MYBL1 MYCBP2 MYH9 MYL9 MYLK MYLK4 MYO10 MYO16 MYO18A MYO1C MYO1E MYO1G MYO5B MYO6 MYO9A MYOF MYPN N4BP3 NACC1 NALCN NAPRT NAV1 NBEAL1 NBPF26 NCEH1 NCF2 NCOA6 NCOR2 NECTIN1 NEDD4L NEGR1 NF1 NFAT5 NFIB NFIC NFIX NFKB2 NGEF NHSL1 NIBAN1 NIPAL2 NMNAT2 NNT NOG NOS1AP NOSTRIN NOTCH2 NOXO1 NPL NPR3 NRP1 NRP2 NTN4 NUMA1 NUP214 NXPE3 NYAP2 OAS1 OAS3 OBSCN ODAD1 OLR1 OTOF OTOGL OTX1 PABPN1L PACS1 PALLD PALM PAPSS2 PAQR5 PARD6A PARD6G PATJ PCF11 PCNT PDCD1LG2 PDE2A PDGFB PDLIM5 PDPR PDZK1 PDZK1IP1 PEAK1 PFKFB2 PGAP6 PHKA1 PHLDB3 PID1 PIEZO2 PIGQ PIK3C2B PIK3CD PIK3IP1 PITPNM3 PLBD2 PLEC PLEKHF1 PLEKHG2 PLEKHG4 PLEKHO2 PLLP PLXNA2 PMFBP1 POLR2A POLRMT PORCN PPM1H PPP1R10 PPP1R13L PPP1R18 PRKCA PRKCE PRKDC PROSER2 PROSER3 PRPF8 PRR12 PRR14L PRRC2A PRRC2B PRRC2C PTGES PTGFRN PTPN14 PTPN23 PTPRF PTPRG PTPRJ PTPRU PXDN PXN RAB11FIP3 RALGAPA1 RALGPS2 RAPGEF1 RAPH1 RASAL2 RBMS2 RBMS3 RBPMS2 RCN3 RERE RERG RGP1 RICTOR RIMS1 RIPK4 RNF144B RNF213 RNF43 RPH3AL RPRD2 RPUSD1 RRAD RREB1 RSPH10B2 RTN4RL2 RTTN RUNX1 RUSC2 RYR2 SACK1H SAMD4B SBK2 SCAF1 SCN3A SEC16A SEMA3C SEMA3F SEMA7A SERINC2 SERINC5 SERPINC1 SERPINE1 SETD1B SFT2D2 SH3BGRL3 SH3KBP1 SH3PXD2B SHC1 SHISAL1 SHROOM3 SIM2 SLC12A2 SLC12A6 SLC12A7 SLC1A4 SLC26A2 SLC35F3 SLC38A7 SLC49A3 SLC6A6 SLCO4A1 SLFN12 SLX1B SLX4 SLX4IP SMAD3 SMARCA1 SMARCA4 SMG1 SMG7 SNAI1 SNPH SNTB2 SOCS3 SON SORCS1 SPDYE5 SPEF2 SPEN SPIRE1 SPRED2 SPTAN1 SPTBN1 SRCAP SRGAP1 SRRM2 SRRM5 STK36 SULF1 SUPT6H SV2A SVEP1 SVIL SYDE1 SYNE1 SYNE2 SYNGR3 SYNPO2L SYT15 SZT2 TANC2 TAOK2 TBC1D16 TBC1D2 TBC1D9B TBX1 TEAD1 TECPR1 TELO2 TENM3 TET3 TFAP2C TFEB TFR2 TGFA TGFB2 TGFBR3L THSD4 TIMP2 TINAGL1 TJP1 TJP2 TLN1 TLN2 TMCO6 TMEM178B TMEM52B TMEM91 TMOD3 TMTC1 TNFAIP2 TNFRSF11A TNIP1 TNKS TNRC6C TNS1 TNS3 TNS4 TOM1L2 TPM1 TPPP TRAK1 TRIM29 TRIM4 TRIM47 TRIO TRPS1 TRRAP TSPAN10 TTC28 TULP4 TXNIP UBAP2L UBASH3B UBN1 UBN2 UBR4 UBXN7 URB1 UROC1 USP24 USP9X UTRN VASN VCL VPS13C WDR24 WDR54 WDR62 WDR64 WNK1 WNK2 WNT7B XAGE2 XRN1 ZBTB20 ZBTB4 ZBTB7A ZBTB7B ZC3HAV1 ZCCHC14 ZEB2 ZFHX3 ZMIZ2 ZNF106 ZNF154 ZNF213 ZNF264 ZNF319 ZNF462 ZNF652 ZNF703 ZNF883 ZNFX1 ZSWIM4

Column: jcb_202307079_tables1.xlsx-Fig_1C_i_-_iii_left-z_WTLLOMe_VS_WTCon_UP; jcb_202307079_tables1.xlsx-Fig_1C_i_iv_v_left-z_WTLLOMe_VS_WTCon_UP
Genes (247): ABCC1 ACACA ADAMTS15 AFDN AGO1 AHNAK AHNAK2 AKAP13 ALKBH4 ALMS1 ALOX5AP ANXA13 ARFRP1 ARHGEF37 ARHGEF40 ARMC7 ASH1L ATG2B ATP11B ATP2B4 ATP7A ATP9B BET1L BIRC6 BLTP1 BLTP2 BTBD8 C11orf42 C11orf86 CABIN1 CAD CALHM2 CASKIN2 CCDC136 CCNP CD101 CDC42BPA CELSR1 CELSR2 CENPF CEP250 CHD4 CLDND2 CLTC CNBD2 CNOT1 COL12A1 CSPG4 CTSW CYB5R1 CYP39A1 CYSRT1 DDB1 DDIT4 DEPP1 DNAH11 DNM3 DOCK5 DPY19L3 DSP DST DYNC1H1 DYNC2H1 EHD1 EIF5 ELP1 EP400 ERVW-1 ESPL1 ESPNL EYS FASN FAT1 FBN1 FBP2 FBXL18 FLNA FLNB FRYL FZD2 GAGE12C GBF1 GCN1 GOLGB1 GPAM GTF3C1 H3C10 HEATR5B HECTD1 HECTD4 HERC1 HERC2 HEY1 HNRNPCL1 HNRNPU HOXB3 HSD17B13 HSPG2 HTT HUWE1 IFT172 IGF2R IGIP IGSF9B INTS1 ITPR2 KCNAB1 KMT2A KMT2C LAMA5 LDHAL6A LGALS8 LIN28B LPP LRBA LRP1 MACF1 MARF1 MDN1 MED12 MEGF8 MGA MIA2 MKI67 MOB4 MPDZ MTOR MUC16 MYCBP2 MYLIP MYO1G MYO9A MYOF NAGS NBAS NBPF1 NBPF14 NBPF20 NBPF26 NEK9 NF1 NFE2L3 NIM1K NOTCH2 NSD1 NUP188 NUP205 NUP214 OBSCN OLFM1 OTX1 PARS2 PCNT PCNX1 PDE6C PDPR PHF13 PI4KA PIEZO2 PLCE1 PLEC POLR1A POLR2A PRKDC PRPF8 PRRC2C PSME4 RALGAPB RANBP2 RARRES1 RBMS2 RHOV RIMBP3B RIPOR3 RNF213 SAA1 SACS SBF1 SCN3A SCN3B SEC16A SEMA4G SETX SGIP1 SH3BP5L SKIDA1 SLC35D4 SLC38A4 SLC45A4 SLC5A3 SMG1 SNRNP200 SPATA1 SPG11 SPTAN1 SPTBN1 SPTBN2 SRCAP SRRM2 SV2A SVEP1 SYNE2 SYNM SYP TAS2R20 TAS2R4 TAS2R5 TENM3 TENT5A TIGD3 TLN1 TLR9 TMC6 TMEM187 TMEM79 TRIM47 TRRAP TTC28 TTC9 UBL4A UBR4 UBR5 UGGT1 UNC119B UNC13A URB1 USP24 USP34 USP9X UTP20 UTRN VEGFD VIP VPS13A VPS13C VPS13D YPEL1 ZBTB20 ZMYM3 ZNF106 ZNF117 ZNF154 ZNF324B ZNF500 ZNF526 ZNF555 ZNF696

Column: jcb_202307079_tables1.xlsx-Fig_1C_i_-_iii_left-y-z_only_overlap
Genes (92): ABCC1 AFDN AGO1 AHNAK AHNAK2 AKAP13 ARHGEF37 ARHGEF40 ASH1L ATP7A BIRC6 CD101 CELSR1 CELSR2 CEP250 CTSW CYSRT1 DNAH11 DNM3 DSP DST DYNC1H1 EHD1 EP400 ERVW-1 FASN FAT1 FBN1 FBP2 GAGE12C GBF1 GCN1 GTF3C1 HECTD1 HECTD4 HERC1 HERC2 HSPG2 HTT HUWE1 IGF2R ITPR2 KMT2A KMT2C LPP LRBA LRP1 MACF1 MDN1 MED12 MKI67 MPDZ MYCBP2 MYO1G MYO9A MYOF NBPF26 NF1 NOTCH2 NUP214 OBSCN OTX1 PCNT PDPR PIEZO2 PRKDC PRPF8 PRRC2C RNF213 SCN3A SEC16A SMG1 SPTAN1 SPTBN1 SRCAP SRRM2 SV2A SVEP1 SYNE2 TENM3 TLN1 TRRAP TTC28 UBR4 URB1 USP24 USP9X UTRN VPS13C ZBTB20 ZNF106 ZNF154
